Gene lists read by software from the paper's tables and supplementary files (Rummagene). Names were converted to human gene symbols, whatever the organism studied; row order is not kept.

Genes (5): CD44, NCAM1, PHOX2B, SOX9, TH
Column: 44321_2025_349_MOESM1_ESM.pdf-47-Antibody_name

Paper: PMC12905276
